Paper: PMC9862068
Source: Rummagene, which extracts columns of genes from supplementary tables. Genes are given as human symbols even where the study used another organism, and not in the table's order.

Column: ijms-24-01555.nxml--Unnamed_0
Caption: in key cardiac transcription regulators or structural genes leading to developmental perturbation and CHDs [**Table 3**]  Genes affected by pathogenic splicing variants and their contribution to CHDs. Notes: TARP: Talipes equinovarus, Atrial septal defect, Robin sequence, and Persistent left superior vena cava; ARVD: Arrhythmogenic Right Ventricle Dysplasia; AVSD: Atrial Ventricular Septal DefectRBM20RBM10TBX5/SC35GATA4RCAN1FBN1KCNH2PKP2
Genes (7): RBFOX1 RBM20 RBFOX2 CELF1 RBM24 SRSF10 MBNL1
